Paper: PMC7315107
Gene lists read by software from the paper's tables and supplementary files (Rummagene). Names were converted to human gene symbols, whatever the organism studied; row order is not kept.

Column: jphr-9-1-1792.nxml--Unnamed_0
Caption: participants among this group (40%) while the other group of patients ranged between 20-34.4% (**Table 3**)  Comparison of medication knowledge of study participants and among patients suffering from specific conditionsK1K2K3K4K5K6K7K8K9K10
Genes (7): KRT1 KRT10 KRT3 KRT4 KRT5 KRT7 KRT9
